Paper: PMC8843745
Source: Rummagene, which extracts columns of genes from supplementary tables. Genes are given as human symbols even where the study used another organism, and not in the table's order.

Column: jci-132-155506-s090.xlsx-Table_3-Olfactory_Receptor_transcripts_from_neuronal_cell_clusters
Caption: Supplemental tables 2-6
Genes (166): OR10A2, OR10A3, OR10A4, OR10A6, OR10A7, OR10G3, OR10H1, OR10H5, OR10J1, OR10J5, OR10K1, OR10K2, OR10P1, OR10W1, OR10Z1, OR11A1, OR11G2, OR11H1, OR13A1, OR14A16, OR14I1, OR14J1, OR1A1, OR1C1, OR1D2, OR1I1, OR1J1, OR1J2, OR1K1, OR1L6, OR1M1, OR1N2, OR2A1, OR2A25, OR2A42, OR2A5, OR2AG1, OR2AG2, OR2AP1, OR2AT4, OR2B11, OR2C3, OR2F1, OR2F2, OR2G6, OR2H2, OR2I1, OR2J2, OR2J3, OR2L2, OR2L3, OR2L5, OR2L8, OR2M2, OR2M3, OR2M4, OR2T1, OR2T12, OR2T29, OR2T4, OR2V1, OR2V2, OR2Z1, OR3A1, OR3A2, OR3A3, OR4C46, OR4D1, OR4D2, OR4D6, OR4D9, OR4E1, OR4F15, OR4F17, OR4F5, OR4F6, OR4K1, OR4K13, OR4K14, OR4K2, OR4K5, OR4Q3, OR51B5, OR51C1, OR51E1, OR51E2, OR51G2, OR51L1, OR51V1, OR52A1, OR52A5, OR52B2, OR52E5, OR52H1, OR52I1, OR52I2, OR52K1, OR52N1, OR52N2, OR52N5, OR56A3, OR56A4, OR5A1, OR5A2, OR5AC2, OR5AK2, OR5AN1, OR5AR1, OR5AS1, OR5AU1, OR5B12, OR5B2, OR5D3, OR5H1, OR5H14, OR5J2, OR5K1, OR5K4, OR5M1, OR5M10, OR5M3, OR5M9, OR5P3, OR5T1, OR5V1, OR6A2, OR6B1, OR6C1, OR6C2, OR6C3, OR6C4, OR6C6, OR6C70, OR6C75, OR6C76, OR6F1, OR6K3, OR6N2, OR6P1, OR6Y1, OR7A10, OR7A17, OR7A5, OR7C1, OR7D2, OR7D4, OR7E24, OR8A1, OR8B3, OR8B8, OR8D1, OR8D4, OR8G1, OR8G5, OR8H1, OR8H2, OR8J1, OR8J3, OR8K3, OR8K5, OR9A4, OR9G1, OR9G4, OR9I1, OR9K2, OR9Q2
